Gene lists read by software from the paper's tables and supplementary files (Rummagene). Names were converted to human gene symbols, whatever the organism studied; row order is not kept.

Genes (22): SPP1, PCDH9, ABCB4, SAMD4A, RUNDC3B, EPHA7, ABCC6, MCTP1, ABCB1, LIPG, ERAP2, IFI16, HMGN5, S100A3, IFIH1, PTPRK, ABCG2, MYOT, BST2, TGFBI, HERC5, SEMA3A
Column: oncotarget-08-49944.nxml--Gene_Symbol
Caption: respectively, in three cell lines that were resistant to the same cytostatic drug. Table **1**  List of the genes and the fold changes in the expression of genes encoding cytostatic-drug resistance-related proteins in the drug-resistant sublines. NS: up/down regulated expression of between 5 and -5-fold, or insignificant alterationsABCB1ABCB4ABCC6ABCG2BST2EPHA7ERAP2HERC5IFI16IFIH1LIPGMCTP1MYOTNSBP1PCDH9PTPRKRUNDC3BS100A3SAMD4ASEMA3ASPP1TGFBI

Paper: PMC5564819
